Paper: PMC4924371
Source: Rummagene, which extracts columns of genes from supplementary tables. Genes are given as human symbols even where the study used another organism, and not in the table's order.

Column: CAM4-5-1125-s001.docx-1-Gene
Caption: Table S1. Genotyped versus imputed SNPs. Table S2. SNPs used to generate allele scores for an unfavorable lipid profile. Figure S1. Meta‐analysis OR prostate cancer per unit increase in genetic risk score (SD trait)  Click here for additional data file
Genes (40): PLA2G6, TTC39B, MAP3K1, SETD2, CYP26A1, ATG7, CTF1, PLTP, ADH5, MAFB, AKR1C4, JMJD1C, KLHL8, MPP3, TMEM176A, ILRUN, OSBPL7, LPA, FN1, STAB1, APOB, NAT2, GPAM, MSL2, FRMD5, KAT5, COBLL1, MET, FAM13A, HAS1, TRIB1, ABO, ANGPTL1, GSK3B, PINX1, EHBP1, BRCA2, MTMR3, OR4C46, RBM5
